Paper: PMC3930408 (part 1 of 2)
Gene lists read by software from the paper's tables and supplementary files (Rummagene). Names were converted to human gene symbols, whatever the organism studied; row order is not kept.

Column: jcmm0018-0208-sd1.xlsx-List_1-Gene_symbol
Caption: Lists of cancer-associated genes
Genes (180): ABCA8, ABHD6, ACLY, ADAM10, ADAM12, ADHFE1, ADIRF, AGO2, AGXT2, ALDH6A1, ANK2, ANKS1B, ANP32E, AP1S1, APOL2, ARL4D, ARPC1B, AURKA, BAX, BFAR, BID, BOLA2, BROX, C8orf76, CALU, CBX3, CCN4, CCNB2, CCSAP, CCT5, CDC14B, CDCA7, CEP55, CHRDL1, CIDEA, CKLF, CLEC3B, CLU, CMTM1, CNIH4, CNPY2, COLGALT1, CRYBG3, CYRIB, DBR1, DCTPP1, DDX39A, DHRS4, DMD, DNMT1, DTL, DTX3L, E2F3, ECHDC2, ECHDC3, EFHC2, EIF2AK1, EIF2S2, EPHX2, EPRS1, ERBB4, FAM107A, FAM184A, FARP1, FAXDC2, FBXO3, FBXO32, FEN1, FEZ1, FKBP10, FKBP11, FMNL3, FMO4, FNDC3B, FOXP1, FTL, GEMIN6, GNL2, GOLM1, GSTM5, GULP1, HDGF, HIF3A, HLA-F, HLF, HNRNPK, HNRNPU, HPSE2, HSPE1, ILF3, IPO9, IQGAP3, KCNAB1, KDELR2, KDELR3, KIAA1217, KNL1, LDHD, LNPK, LPCAT1, LRRFIP2, LSM4, MAGI1, MORC2, MPC1, MPPE1, MSRA, MTERF3, MTURN, NAP1L1, NDRG2, NECAB1, NME1, NOD1, NONO, NOX4, NPM1, NR3C2, NRP2, NSD2, NUCLEOLIN, NUSAP1, PALM, PAQR8, PDIA6, PGK1, PINK1, PLEKHB2, PLIN1, PLOD3, PLPP3, PMEPA1, POGLUT2, PPIH, PPP2R1B, PRC1, PRRC2C, PSMA4, PSMA7, PSMB2, PSMB4, PSMB8, PTP4A3, RBAK, RECK, RNF213, RORA, RPN2, SCNM1, SEMA6D, SFXN1, SHANK2, SLAMF8, SLC24A3, SLC38A1, SLC52A2, SNCA, SNRPB, SNX10, SORBS2, SPP1, STAT1, SYNGR1, TAP1, TAPBP, TCEAL2, TNFSF13B, TNPO1, TP53AIP1, TRPM3, TTK, TTL, TUBA1B, TUBAL3, UBA2, USP2, UTP18, WASF3, ZBTB12, ZWILCH

Column: jcmm0018-0208-sd1.xlsx-List_1-Synonym
Caption: Lists of cancer-associated genes
Genes (35): BROX, CCSAP, CNPY2, CRYBG3, CWH43, DCTPP1, DDX39A, FAM184A, GOLM1, HJURP, HNRNPK, ITPRIPL2, LPCAT1, MPC1, MTURN, NECAB1, NOD1, P2RY11, PID1, PLIN1, PMEPA1, PPAN, PPAN-P2RY11, PRRC2C, RNF213, SIK2, SLC48A1, SLC52A2, SMDT1, TIMCC, TIPE2, TP53AIP1, TUBA1B, VXN, ZHX1

Column: jcmm0018-0208-sd1.xlsx-List_2-Gene_symbol; jcmm0018-0208-sd1.xlsx-Original_lists-Gene_name
Caption: Lists of cancer-associated genes
Genes (56): AKT1, APC, ATM, BCL11A, BCL11B, BCL2, BRAF, BRCA1, CARD11, CDX2, CREB1, EBF1, EGFR, ERBB2, ERG, FGFR2, FGFR3, FH, FUS, GATA6, HNF1A, HOXA11, HOXA9, HOXC13, HRAS, IRF4, JAK2, KIT, KRAS, MAP2K1, MET, MRTFA, MYC, NF1, NOTCH1, NRAS, PARP1, PAX5, PBX1, POU5F1, PPARG, PTEN, RAF1, RAG1, RB1, RBM15, RELA, RET, RING1, RUNX1, SDHB, TFRC, TP53, VHL, WRN, WT1

Column: jcmm0018-0208-sd1.xlsx-List_3-Gene_symbol
Caption: Lists of cancer-associated genes
Genes (273): ABCB1, ABL1, ABL2, ACP3, ACTA1, ACTA2, ACTC1, ADA, ADH1B, ADH1C, ADH5, ADH6, ADH7, AFP, AKAP1, AKR1B1, ALB, ANXA1, ANXA5, APC, APOD, AR, ASAP1, ASAP2, ATM, B2M, BAG3, BAX, BAZ2A, BCAR3, BCL2, BCL2L1, BMP6, BRAF, BRCA1, BRCA2, CA9, CALCB, CALCRL, CALM1, CALM2, CAMTA1, CAMTA2, CCND1, CCNE1, CCNI, CD34, CD44, CDH1, CDH11, CDH13, CDH16, CDH17, CDH4, CDH5, CDH6, CDH8, CDK2, CDK4, CEACAM5, CFB, CFH, CHGA, CHGB, CHKB, CKB, COL4A2, CRISP3, CSF1, CSF3R, CTNNB1, CTSC, CTSD, CTSE, CTSV, CYB5A, CYC1, CYP19A1, DAND5, DDR2, DES, DLG3, EFEMP1, EGF, EGFL7, EGFR, EGR3, ERBB2, ERBB3, ERBB4, ESR1, F11, FGF18, FHL1, FLRT1, FLRT2, FLRT3, FNDC1, FNDC3B, FNDC4, FOS, FTH1, FUT1, FUT3, FUT4, FZR1, GAP43, GAPDH, GCC2, GCG, GRP, GSTM1, GSTM3, HERC2, HK1, HK3, HOOK1, HOOK3, ICAM1, ICAM2, ICAM3, ICAM4, IER3, IFNG, IGF1, IGFBP3, IL2, INS, INSIG1, INSR, IRS1, IRS2, ITGB3, JUN, KCNA4, KLK10, KLK12, KLK13, KLK6, KLK7, KLK8, KLKB1, KRT19, LDHA, LDHB, LDHC, LGALS3, LGALSL, LRATD1, LRATD2, LSM4, MAG, MAPK3, MEIS1, MEIS2, MET, MGLL, MKI67, MMP11, MMP14, MMP9, MPP3, MRPS30, MSH2, MSH5, MSH6, MUC1, MX1, MYC, MYCL, MYCN, NAGK, NEU1, NGF, NGFR, NME1, NR4A1, NSMCE1, NSMCE2, OAZ1, OAZ2, ODC1, PALM2AKAP2, PAPOLA, PCNA, PCSK6, PDAP1, PDPK1, PDS5A, PECAM1, PGR, PIK3CA, PLAUR, PLG, PLPPR4, PNPLA4, PNPT1, POFUT4, PRKCA, PRKCB, PRKCD, PRKCE, PRKCG, PRKCZ, PRKD1, PRL, PROC, PSG1, PSMA1, PSMA2, PSMA3, PSMA4, PSMA5, PSMA6, PSMA7, PTEN, PTH1R, PTPRK, RAD51AP1, RAD51B, RAD51C, RAD51D, RB1, REG1B, REG3A, RET, RNMT, SELE, SELENOP, SELP, SELPLG, SIGLEC5, SIGLEC6, SIGLEC7, SLC25A21, SP1, SRC, SRGN, SST, STON2, TAC4, TACR2, TERT, TFR2, TFRC, TG, TGFA, TGFB1, TGFB2, TGFB3, TIMP1, TIMP3, TNF, TNNC1, TNNI1, TNNI2, TNNI3, TNNT2, TNNT3, TP53, TRIM26, TSG101, TTLL1, TTLL3, TTLL4, TUSC2, TYK2, UCMA, VCAM1, VEGFA, VIM, XRCC3, ZNF160

Column: jcmm0018-0208-sd1.xlsx-List_3-Synonym
Caption: Lists of cancer-associated genes
Genes (30): ACTC1, AFP, APC, AR, CDH1, CFB, CKB, CYB5A, CYC1, DLG3, F11, FHL1, GAPDH, GRP, HK1, HK3, MET, NEU1, NGF, NME1, ODC1, PDS5A, PRKCB, PTH1R, RAD51B, RAD51D, SELP, SP1, STON2, VEGFA

Column: jcmm0018-0208-sd1.xlsx-List_4-Gene_symbol; jcmm0018-0208-sd1.xlsx-Original_lists-Gene_name_1
Caption: Lists of cancer-associated genes
Genes (177): ABCG1, ACTRT3, ADH5, AFTPH, ALX1, APLP1, ARHGDIB, ARMC9, ARMCX2, ARRB2, ASCC3, ATP11C, AUNIP, BBS9, BCAT1, BCKDHB, BMPR1A, BOD1, BUB1B, C14orf119, CCDC90B, CCL26, CCNA2, CCNB1, CCNG1, CCR1, CD53, CDC123, CDC25A, CDH6, CENPE, CENPH, CENPI, CHEK2, CMBL, CPSF3, CTSH, CTSS, DACT1, DCUN1D5, DDX1, DEPDC1B, DHX15, DIAPH3, DIMT1, DLGAP5, DNMT3B, DPH3, DTD1, EIF2AK4, EIF2B3, ERCC2, FANCB, FBXO22, FGF2, FST, FYB1, FZD2, GBE1, GDF3, GIMAP1, GIMAP5, GIMAP6, GIMAP7, GIMAP8, GNL2, GPR176, GPX8, H4C3, HAS2, HAT1, HAUS1, HAUS6, HDAC2, HDX, HESX1, HLA-DMB, HLA-DPA1, HLA-DQA1, HLA-DRB5, HMGA2, HTR7, IARS1, ICMT, IGF2BP1, IL10RA, INHBE, IPO5, JUNB, KIF11, KIF20A, KIF23, KIF7, KMT2C, LIN28B, MCM10, MCM4, MCM6, MED20, MIS18A, MLLT6, MMADHC, MRPL3, MS4A7, MSH2, MSH6, MTHFD1L, MTHFD2, MTREX, MXI1, MYCN, NDC80, NMNAT2, NPR3, NREP, NUSAP1, ORC1, OSTC, PAICS, PDE4C, PDHB, PECAM1, PFAS, PILRB, PLAA, PLRG1, POGLUT2, POLE2, PRIM1, PTPRC, PUM3, RAB3B, RAD1, RARS1, RARS2, RCSD1, RGCC, RIOK2, ROR1, RPF2, RRAS2, RSAD2, RTRAF, SAMM50, SAT1, SEC11A, SIRAL1, SKP2, SLC24A1, SLC25A3, SMARCC2, SMIM20, SNRPD3, SNX8, SOHLH2, SPDL1, TARDBP, TBC1D16, TBCE, TET1, TEX10, TM2D2, TMEM273, TNFSF10, TRIM24, TRNT1, TRPC4, TSHZ2, UBE2K, UBXN2A, UGGT2, UTP6, XPOT, XRCC5, XXYLT1, ZBTB20, ZKSCAN7

Column: jcmm0018-0208-sd1.xlsx-List_5-Gene_symbol
Caption: Lists of cancer-associated genes
Genes (342): ABCA1, ACSL3, ADGRA3, ADGRG6, ADI1, AGFG1, ALAS1, ALCAM, ALDOC, ANAPC15, ANGEL2, ANKRD28, ANKRD46, ANXA3, ANXA7, AP5M1, APPL2, ARHGDIB, ARHGEF17, ARHGEF18, ARHGEF2, ARPC2, ARPC5L, ASF1A, ATP10D, ATP1B3, BAG1, BCL2A1, BCL2L1, BCL3, BCLAF1, BLTP2, BMAL2, BNIP3, C1R, C1S, CA9, CAAP1, CALD1, CANT1, CARHSP1, CASP4, CAV1, CAVIN1, CCND3, CD55, CD58, CDCP1, CENPF, CFHR3, CHD9, CLEC2B, COL4A6, COMMD8, COTL1, CREM, CRIM1, CSF3, CSNK2B, CTBS, CTSB, CTSL, CXCL3, CYB5R2, CYTH1, DCAF6, DCTN6, DDX46, DENND1A, DENR, DGUOK, DHRS7, DKK1, DLG5, DMD, DOCK4, DPM3, DPYSL2, DROSHA, DST, DSTN, DTWD1, DUSP1, EEF1A2, EGLN1, EHD4, EIF1, EIF1B, EPAS1, EPHA2, EPN2, EPS8, EREG, ETHE1, ETS2, EVI2A, EVI2B, EVL, FBLN1, FBXL5, FBXO28, FGD6, FHL2, FOSL1, FST, FUT8, FYN, GALE, GALNT2, GALNT7, GAS1, GAS2L1, GATAD1, GBP1, GCAT, GCH1, GLRX, GRN, GSDMD, GSDME, GTPBP2, HACD2, HARS1, HAX1, HERC5, HEXA, HEXB, HEXIM1, HIF1A, HMGN3, HTRA1, HTRA2, IER2, IFI35, IFIT5, IFITM1, IFNGR1, IFRD1, IL10, IL15RA, IL1A, IL1B, IL1R1, IL1RAP, IL6, IL7, INTS11, IRF2, IRF7, ISG20, ISOC2, ITPKA, IVNS1ABP, JUNB, KANK2, KCNG1, KIAA0930, KIF4A, KLF2, KLK8, LAMP3, LARP6, LASP1, LGALS8, LHFPL2, LOX, LY96, LYRM1, MAK16, MAMLD1, MAP3K5, MAPK14, MFF, MID1IP1, MLLT11, MME, MMP3, MOCOS, MOSPD2, MPC1, MPG, MRPL20, MRPL9, MRPS18A, MTMR11, MTUS1, MYD88, MYH10, NARF, NAV2, NCAPG, NEDD4L, NFIC, NIT1, NMI, NPC1, NQO1, NR1H2, NR2F2, NRP1, NT5E, OLR1, OSMR, OXR1, P2RX4, P4HA1, PAPPA, PARN, PARP8, PCGF1, PCMT1, PDE4B, PDLIM4, PDP1, PELI1, PGS1, PHLDA1, PIKFYVE, PLAU, PLAUR, PLOD1, PLS3, PLSCR1, PMAIP1, PNP, PNRC1, PPM1D, PRKACB, PROCR, PROS1, PTDSS1, PTMS, PTPN2, PTPRK, PTX3, PYGL, RAB29, RABGGTA, RACGAP1, RAMP1, RAP2A, RBM7, RGS17, RGS2, RGS20, RIPK2, RND3, RNF19B, RNF31, RNF41, ROBO3, RPL36, RRAGC, RUSC1, S100A4, S1PR1, SAT1, SBNO2, SCHIP1, SEMA4C, SERPINA1, SERPINB1, SERPINE2, SFRP1, SIAH2, SIGIRR, SLC12A7, SLC1A4, SLC2A3, SLC33A1, SLC35G2, SLC39A8, SLCO2A1, SLCO4A1, SNAP23, SNAPC1, SNRNP27, SOCS3, SOD2, SPARC, SPATS2L, SPRY2, SRRT, SRSF2, SRSF6, STAM, STAMBP, STARD7, STAT3, STC1, STON1, SYNCRIP, TAB2, TAP1, TCEAL1, TCF4, TEAD4, TGFB2, TGIF1, THBS1, TIMP1, TJP2, TM4SF1, TMEFF1, TMEM59, TNFAIP1, TNFAIP8, TNFRSF21, TNFRSF6B, TNIP2, TNS3, TOB1, TOR4A, TPM2, TRAF4, TSPAN14, TTC3, UAP1, UBA6, UBP1, UBXN4, UCKL1, UGCG, UPF3B, UPP1, VAMP4, VEGFA, VRK2, WARS1, WDR73, WIPI1, YBX3, YTHDC2, ZFAND1, ZMIZ1, ZMYM1, ZMYM6, ZNF140, ZNF200, ZNF384, ZNF45, ZWINT

Column: jcmm0018-0208-sd1.xlsx-List_5-Synonym
Caption: Lists of cancer-associated genes
Genes (28): AGFG1, APPL2, CFH, CTSL, CYTH1, DCAF6, DROSHA, GSDMD, IRF9, KANK2, MAK16, MPC1, PDP1, PIKFYVE, RNF19B, SAT1, SBNO2, SLC35G2, SNRNP27, SPATS2L, SRRT, SRSF2, SRSF6, TAB2, UBA6, UBXN4, VEGFA, ZMIZ1

Column: jcmm0018-0208-sd1.xlsx-List_6-Gene_symbol
Caption: Lists of cancer-associated genes
Genes (77): ACLY, AHCY, ASCC2, CANX, CBX3, CCT4, CCT5, CDK1, CDKN3, CEL, CKS2, COL1A2, COPB2, CRIP2, CUX1, DVL3, E2F5, EIF4A3, FAP, FOLH1, G3BP1, GFUS, GLMN, HDAC1, HNRNPA2B1, HSP90B1, HSPD1, HSPE1, IARS1, IFNGR2, IL10, ILF2, KDELR2, KPNA2, LDHA, MANF, MCM3, MMP9, MRPL3, MRPS12, MRPS34, MTHFD2, NCBP2, NFKB2, NME1, NONO, NUP205, OAS3, OGT, PAFAH1B3, PAICS, PCLAF, PLK1, PLSCR4, POLD1, PPP2R5C, PRDX4, PSMC4, PSME4, PTMA, RBM4, RFC4, SDHC, SMARCA4, SND1, SNRPE, SNRPF, SOX4, SSBP1, SSR1, TARS1, TGIF1, TOP2A, TPX2, TRAF4, TUBB, UBE2S

Column: jcmm0018-0208-sd1.xlsx-List_6-Synonym
Caption: Lists of cancer-associated genes
Genes (11): FAP, G3BP1, HNRNPA2B1, MANF, MRPS12, NME1, PLK1, PTMA, TPX2, TUBB, UBE2S

Column: jcmm0018-0208-sd1.xlsx-List_7-Gene_symbol
Caption: Lists of cancer-associated genes
Genes (509): AATF, ABCB1, ABCC1, ABL1, ABL2, ACKR3, ACTB, ACVR2A, ADAM23, ADD3, ADGRL2, AFDN, AFF1, AFF3, AFF4, AGAP2, AIFM1, AKAP12, AKAP9, AKR1C3, AKT2, AKT3, ALDH2, ALK, ALOX12, ALOX15, ALOX5, ALOX5AP, APAF1, APC, AR, ARHGAP26, ARHGEF12, ARHGEF2, ARMCX1, ARMCX2, ARMCX3, ARNT, ASCL1, ASPSCR1, ATF1, ATF2, ATIC, ATM, BAALC, BAD, BAG3, BARD1, BBC3, BCAS3, BCAS4, BCL11A, BCL11B, BCL2, BCL6, BCL9, BCR, BIRC3, BLM, BNIP3, BOK, BRAF, BRCA1, BRD4, BTK, BUB1B, CARD8, CARS1, CASC3, CASP1, CASP9, CBFA2T3, CBFB, CBL, CBLB, CBLC, CCDC6, CCN2, CCN5, CCN6, CCND1, CD53, CDC25A, CDC6, CDC73, CDH1, CDK4, CDKN1A, CDKN1B, CDKN2A, CDX2, CEBPA, CENPF, CEP43, CHEK2, CHFR, CHIC2, CHKA, CLDN4, CLTC, CLTCL1, COL1A1, COL1A2, COX6C, CREB3L2, CREBBP, CRTC1, CSF1R, CTNNB1, CTSB, CTSH, CXCL8, CXCR3, DDB2, DDIT3, DDX10, DDX43, DEK, DKC1, DKK1, DMBT1, DNMT1, DRAM1, E2F3, E2F6, EBAG9, EGLN1, EIF3C, EIF3CL, EIF4A2, ELAC2, ELL, EMSY, ENC1, ENPP2, EP300, EP400, EPCAM, EPHA7, EPS15, ERBB2, ERC1, ERCC1, ERCC2, ERCC3, ERCC4, ERCC5, ERCC6, ERG, ETV6, EWSR1, EXOC7, EXT1, EXT2, FANCA, FANCC, FANCE, FANCF, FANCG, FCGR2B, FCGR2C, FGA, FGFR1, FGFR3, FH, FHIT, FLCN, FLT3, FNBP1, FOXM1, FOXO3, FOXO4, FRYL, FUS, GAS7, GATA1, GCNT3, GLI1, GLMN, GLYR1, GMPS, GP1BB, GPC3, GPHN, GRB10, GRB2, GRN, HDAC3, HFE, HIC1, HIP1, HLF, HMGA1, HMGA2, HOXA11, HOXA9, HRAS, HSPBAP1, HSPD1, HSPH1, HYAL1, HYAL2, ID4, IGF2R, IGK, IGL, IKZF1, IKZF2, IL3, IL3RA, IL6, INTS6, IRF1, ITK, JAG1, JAG2, JAK2, JAK3, JUN, JUNB, JUND, KAT5, KAT6A, KAT6B, KCNH1, KDM4C, KDM5A, KIF14, KIT, KITLG, KLF5, KLF6, KLK10, KLK11, KLRK1, KMT2A, KNL1, KRAS, LASP1, LCK, LCP1, LDB1, LGI1, LHCGR, LHFPL6, LMO2, LPP, LTA, LYL1, MAD2L1, MALT1, MAPK10, MAPK4, MAPK8, MAPK9, MAPRE1, MARK4, MDM2, MECOM, MEN1, MET, MLF1, MLH1, MLLT1, MLLT11, MLLT3, MME, MMP11, MMP2, MMP9, MN1, MNX1, MRE11, MRTFA, MSH2, MSH3, MSH6, MSN, MST1R, MTA1, MTCP1, MTHFR, MUC16, MUC3A, MUC3B, MUC4, MUTYH, MVP, MXI1, MYC, MYCN, MYH11, MYH9, NBN, NCKIPSD, NCOA3, NCOR2, NDRG2, NEIL1, NF1, NF2, NFKB1, NFKB2, NIN, NKX2-2, NKX2-5, NONO, NOTCH1, NOTCH2, NOTCH3, NPM1, NQO1, NR4A3, NRAS, NSD1, NSD3, NTRK2, NTRK3, NUMA1, NUP214, NUP98, OLIG2, P2RX7, PAK1, PAWR, PAX2, PAX3, PAX5, PAX9, PBX1, PDCD4, PDCD6, PDE4DIP, PDGFB, PDGFRB, PEBP1, PICALM, PIM1, PKD1, PLAG1, PLAGL1, PLAGL2, PLCB1, PLCB2, PLK1, PML, PMS1, POLH, POU2AF1, POU4F1, POU6F2, PPM1D, PPP1R13L, PRCC, PRDM16, PRDM2, PRDX1, PRKAB1, PRKAR1A, PRKCD, PRLR, PRRX2, PSAP, PSIP1, PTCH1, PTCH2, PTEN, PTGS2, PTHLH, PTPN11, PTPN21, PTPRG, PTTG1, PTTG1IP, RAC3, RACK1, RAF1, RANBP2, RAP1A, RAP1B, RAP1GDS1, RAP2A, RAP2B, RARA, RARRES1, RASGRF1, RASSF1, RB1, RBL2, RBM15, RBM5, RCHY1, RECQL4, RECQL5, REL, RELA, RELB, RET, RHNO1, RHOA, RHOB, RHOC, RHOH, RNASET2, RNF139, RNF7, RPS6KA1, RTEL1, RTN4, RUNX1, RUNX1T1, RUNX2, S100A13, S100B, SAV1, SDC1, SDHB, SDHC, SDHD, SEL1L, SEMA3F, SERPINB5, SET, SFPQ, SH3GL1, SHH, SIX1, SMAD2, SMAD4, SMAP1, SMARCB1, SNAI2, SNCG, SOCS1, SOCS2, SPA17, SPI1, SS18, SS18L1, SSX2, ST6GALNAC2, STARD13, STARD3, STAT3, STK11, STK4, SYK, TAF15, TAL1, TARP, TBX2, TCF12, TCF3, TCL1A, TCL1B, TCTA, TFE3, TFEB, TFF1, TFF2, TFF3, TFG, TFPT, TFRC, THBS1, THBS2, TLX3, TMPRSS3, TNC, TNF, TNFRSF6B, TNFSF10, TNN, TOP1, TP53, TPM3, TPM4, TPR, TRA, TRAF3, TRAF4, TRD, TRIM24, TRIM37, TRIP11, TSC1, TSC2, TSPAN1, USP6, VAV1, VHL, VRK1, VTCN1, WFDC1, WRN, WT1, WWOX, WWP1, XAF1, XPA, XPC, XRCC3, YME1L1, ZBTB16, ZCWPW2, ZFP36L1, ZNF146, ZNF217, ZNF384

Column: jcmm0018-0208-sd1.xlsx-Original_lists-Gene_symbol
Caption: Lists of cancer-associated genes
Genes (236): ABCB1, ABL1, ABL2, ACTA1, ACTA2, ACTC1, ADA, ADH1B, ADH1C, ADH5, ADH6, ADH7, AFP, AKAP1, ALB, ANXA1, ANXA5, APC, APOD, AR, ATM, B2M, BAG3, BAX, BAZ2A, BCAR3, BCL2, BCL2L1, BMP6, BRAF, BRCA1, BRCA2, CA9, CALCB, CALCRL, CALM1, CALM2, CAMTA1, CAMTA2, CCND1, CCNE1, CD34, CD44, CDH1, CDH11, CDH13, CDH16, CDH17, CDH4, CDH5, CDH6, CDH8, CDK2, CDK4, CEACAM5, CFB, CHGA, CHGB, CKB, COL4A2, CRISP3, CSF1, CSF3R, CTNNB1, CTSC, CTSD, CTSE, CTSV, CYB5A, CYC1, CYP19A1, DDR2, DES, DLG3, EFEMP1, EGF, EGFR, EGR3, ERBB2, ERBB3, ERBB4, ESR1, F11, FGF18, FHL1, FLRT1, FLRT2, FLRT3, FNDC1, FNDC3B, FNDC4, FOS, FTH1, FUT1, FUT3, FUT4, GAP43, GAPDH, GCC2, GCG, GRP, GSTM1, GSTM3, HERC2, HK1, HK3, ICAM1, ICAM2, ICAM3, ICAM4, IFNG, IGF1, IGFBP3, IL2, INS, INSIG1, INSR, IRS1, IRS2, ITGB3, JUN, KLK10, KLK12, KLK13, KLK6, KLK7, KLK8, KLKB1, KRT19, LDHA, LDHB, LDHC, LGALS3, MAG, MAPK3, MEIS1, MEIS2, MET, MGLL, MKI67, MMP11, MMP14, MMP9, MSH2, MSH5, MSH6, MUC1, MX1, MYC, MYCL, MYCN, NAGK, NEU1, NGF, NGFR, NME1, NR4A1, OAZ1, OAZ2, ODC1, PALM2AKAP2, PCNA, PCSK6, PDPK1, PDS5A, PECAM1, PGR, PIK3CA, PLAUR, PLG, PNPLA4, PNPT1, POFUT4, PRKCA, PRKCB, PRKCD, PRKCE, PRKCG, PRKCZ, PRKD1, PRL, PSMA1, PSMA2, PSMA3, PSMA4, PSMA5, PSMA6, PSMA7, PTEN, PTH1R, PTPRK, RAD51AP1, RAD51B, RAD51C, RAD51D, RB1, REG1B, RET, SELE, SELP, SELPLG, SIGLEC5, SIGLEC6, SIGLEC7, SP1, SRC, SST, STON2, TACR2, TERT, TFR2, TFRC, TG, TGFA, TGFB1, TGFB2, TGFB3, TIMP1, TIMP3, TNF, TNNC1, TNNI1, TNNI2, TNNI3, TNNT2, TNNT3, TP53, TSG101, TTLL1, TTLL3, TTLL4, TYK2, VCAM1, VEGFA, VIM, XRCC3

Column: jcmm0018-0208-sd1.xlsx-Original_lists-Gene_name_2
Caption: Lists of cancer-associated genes
Genes (322): ABCA1, ACSL3, ADGRA3, ADGRG6, ADI1, AGFG1, ALAS1, ALCAM, ALDOC, ANGEL2, ANKRD28, ANKRD46, ANXA3, ANXA7, APPL2, ARHGDIB, ARHGEF17, ARHGEF18, ARHGEF2, ARPC2, ARPC5L, ASF1A, ATP10D, ATP1B3, BAG1, BCL2A1, BCL2L1, BCL3, BCLAF1, BLTP2, BMAL2, BNIP3, C1R, C1S, CA9, CALD1, CANT1, CARHSP1, CASP4, CAV1, CAVIN1, CCND3, CD55, CD58, CDCP1, CENPF, CHD9, CLEC2B, COL4A6, COMMD8, COTL1, CREM, CRIM1, CSF3, CSNK2B, CTBS, CTSB, CTSL, CXCL3, CYB5R2, CYTH1, DCAF6, DCTN6, DDX46, DENND1A, DENR, DGUOK, DHRS7, DKK1, DLG5, DMD, DOCK4, DPM3, DPYSL2, DROSHA, DST, DSTN, DTWD1, DUSP1, EEF1A2, EGLN1, EHD4, EIF1, EIF1B, EPAS1, EPHA2, EPN2, EPS8, EREG, ETHE1, ETS2, EVI2A, EVI2B, EVL, FBLN1, FBXL5, FBXO28, FGD6, FHL2, FOSL1, FST, FUT8, FYN, GALE, GALNT2, GALNT7, GAS1, GAS2L1, GATAD1, GBP1, GCAT, GCH1, GLRX, GRN, GSDMD, GSDME, GTPBP2, HACD2, HARS1, HAX1, HERC5, HEXA, HEXB, HEXIM1, HIF1A, HMGN3, HTRA1, HTRA2, IER2, IFI35, IFIT5, IFITM1, IFNGR1, IFRD1, IL15RA, IL1A, IL1B, IL1R1, IL1RAP, IL6, IL7, INTS11, IRF2, IRF7, ISG20, ISOC2, ITPKA, IVNS1ABP, JUNB, KANK2, KCNG1, KIF4A, KLF2, LAMP3, LARP6, LASP1, LGALS8, LHFPL2, LOX, LY96, MAK16, MAP3K5, MAPK14, MID1IP1, MLLT11, MME, MMP3, MOCOS, MOSPD2, MPC1, MPG, MRPL20, MRPL9, MRPS18A, MTMR11, MTUS1, MYD88, MYH10, NARF, NAV2, NEDD4L, NFIC, NIT1, NMI, NPC1, NQO1, NR1H2, NR2F2, NRP1, NT5E, OLR1, OSMR, OXR1, P2RX4, P4HA1, PAPPA, PARN, PARP8, PCGF1, PCMT1, PDE4B, PDLIM4, PDP1, PELI1, PGS1, PHLDA1, PLAU, PLAUR, PLOD1, PLS3, PLSCR1, PMAIP1, PNRC1, PPM1D, PRKACB, PROCR, PROS1, PTDSS1, PTMS, PTPN2, PTPRK, PTX3, PYGL, RAB29, RABGGTA, RACGAP1, RAMP1, RAP2A, RBM7, RGS17, RGS2, RGS20, RIPK2, RND3, RNF19B, RNF41, ROBO3, RPL36, RRAGC, RUSC1, S100A4, SAT1, SBNO2, SCHIP1, SEMA4C, SERPINA1, SERPINB1, SERPINE2, SFRP1, SIAH2, SIGIRR, SLC12A7, SLC1A4, SLC2A3, SLC33A1, SLC35G2, SLC39A8, SLCO2A1, SLCO4A1, SNAP23, SNAPC1, SNRNP27, SOCS3, SOD2, SPARC, SPATS2L, SPRY2, SRRT, SRSF2, SRSF6, STAM, STAMBP, STARD7, STAT3, STC1, SYNCRIP, TAP1, TCEAL1, TCF4, TEAD4, TGFB2, THBS1, TIMP1, TJP2, TM4SF1, TMEFF1, TMEM59, TNFAIP1, TNFAIP8, TNFRSF21, TNFRSF6B, TNIP2, TNS3, TOB1, TPM2, TRAF4, TSPAN14, TTC3, UAP1, UBA6, UBP1, UBXN4, UCKL1, UGCG, UPF3B, UPP1, VAMP4, VEGFA, VRK2, WARS1, WDR73, WIPI1, YBX3, YTHDC2, ZFAND1, ZMIZ1, ZMYM1, ZMYM6, ZNF140, ZNF200, ZNF45, ZWINT

Column: jcmm0018-0208-sd1.xlsx-Original_lists-Gene_Symbol
Caption: Lists of cancer-associated genes
Genes (60): ACLY, AHCY, CANX, CBX3, CCT4, CCT5, CDKN3, CKS2, COL1A2, COPB2, CRIP2, DVL3, E2F5, FAP, G3BP1, GFUS, HDAC1, HNRNPA2B1, HSPD1, HSPE1, IARS1, IFNGR2, ILF2, KDELR2, KPNA2, LDHA, MANF, MCM3, MMP9, MRPL3, MRPS12, MTHFD2, NCBP2, NME1, NONO, OGT, PAFAH1B3, PAICS, PCLAF, PLK1, PPP2R5C, PRDX4, PSMC4, PSME4, PTMA, RBM4, RFC4, SDHC, SMARCA4, SNRPE, SNRPF, SOX4, SSBP1, SSR1, TARS1, TOP2A, TPX2, TRAF4, TUBB, UBE2S

Column: jcmm0018-0208-sd5.xlsx-Scoring_table-Unnamed_0
Caption: Scoring table for tumour classification
Genes (73): ACTA2, ALDH7A1, ANXA1, APLP1, APP, ATN1, BIN1, CAV1, CCND1, CD99, CDH2, CKB, CNN3, COL15A1, COL3A1, COL4A2, CRMP1, CTNNA1, DAPK1, DPYSL2, DPYSL4, DUSP6, ELF1, FCGRT, FGFR4, FHL1, GAP43, GAS1, GATA2, GATM, GSTA4, GSTM5, GYG2, HCLS1, HLA-DMA, HLA-DPB1, HLA-DQA1, HSPB2, IFI16, IFITM1, IGF2, IGFBP2, IGFBP5, IL4R, ITGA7, KDSR, KIF3C, LGALS3BP, MAP1B, METAP2, MLLT11, MME, MN1, MYC, MYL4, NFIB, OLFM1, PFN2, PIM2, PRKAR2B, PTPN13, PTPRF, RCVRN, REG1A, SERPING1, SFRP1, SGCA, TIMP3, TLE2, TNFAIP6, TNNT1, TNNT2, TUBB

Column: jcmm0018-0208-sd5.xlsx-Scoring_table-Unnamed_1
Caption: Scoring table for tumour classification
Genes (15): ALDH7A1, ATN1, BIN1, CD99, CRYAB, IFITM1, IFITM3, KDSR, METAP2, MLLT11, MT1X, OLFM1, RCVRN, SERPING1, TP53I3

Column: jcmm0018-0208-sd2.xlsx-List_A-Gene_symbol
Caption: Lists of genes differentially expressed in FSHD
Genes (474): ABCC10, ABCF2, ABLIM1, ACAA2, ACTC1, ACTN3, ACVRL1, ADAM12, ADCY10, ADCY7, ADD2, ADGRG2, ADGRV1, ADH1A, ADH1B, ADH1C, ADM, AKAP1, AKR1C3, ALOX15, AMPD3, ANKRD1, ANXA1, AOX1, APBA3, APBB2, APOD, APOM, AQP1, ARF1, ARF5, ARHGAP44, ARHGEF12, ARHGEF4, ARID4A, ARMCX2, ARSD, ASPA, ATP2A1, ATP8A2, ATXN3, AZGP1, B3GNT3, BGN, BMAL1, BMP5, BRME1, BRS3, C14orf132, C1R, C1S, C3AR1, CA2, CACNB2, CALB1, CALCB, CALM1, CALM2, CALM3, CALR, CAMTA1, CAPG, CAPN6, CASP1, CASP2, CBL, CBLB, CCL21, CCL25, CCN1, CCNB1, CCND1, CCND2, CCNG2, CCPG1, CCR1, CD302, CD36, CD37, CD44, CD68, CDC7, CEACAM6, CEBPA, CEBPD, CELA1, CFH, CFHR1, CFLAR, CHKB, CHL1, CHRNA1, CKB, CLCNKA, CLEC2B, CLEC3B, CLMN, CNTN2, COL1A1, COL1A2, COL3A1, COL4A3, COL6A2, COMP, CPQ, CPSF1, CRADD, CRIP1, CRIP2, CROT, CSF1R, CSF2, CSN1S1, CSRP3, CTSB, CTSH, CXCL1, CXCL12, CXCL2, CYLD, CYP17A1, CYP2C18, DAB2, DBI, DBT, DDIT4, DDX27, DIS3, DLK1, DMD, DNAJB1, DNAJB4, DNAJC25, DNAJC25-GNG10, DNAJC6, DNASE1L1, DOC2A, DPEP1, DPP6, DPT, DRD5, DTNA, DUSP10, DVL1, EDN3, EGR1, EIF3A, EIF4A1, EIF4G1, EMP3, EPB41L3, EPHB6, ERCC4, ETS2, EXOSC7, EYA3, F13A1, F2RL3, FABP3, FABP6, FABP7, FAF2, FARP1, FBN1, FCGR2B, FGF1, FHL2, FKBP5, FMO2, FMO4, FN1, FOS, FOSB, FRY, FST, GADD45A, GAMT, GAS6, GAS7, GATC, GATD3, GBP2, GCSH, GGA3, GLIPR1, GLRX, GM2A, GNG10, GNG11, GNS, GPC3, GPR19, GPSM2, GZMH, GZMK, H4C1, H4C11, H4C12, H4C13, H4C14, H4C15, H4C16, H4C2, H4C3, H4C4, H4C5, H4C6, H4C8, H4C9, HAO1, HDAC4, HERC1, HGF, HIVEP1, HLA-DMA, HLA-DPB1, HLA-DQB1, HLA-DQB2, HLA-DRA, HLA-DRB1, HLA-DRB3, HLA-DRB4, HMGN1, HOPX, HOXA9, HOXC6, HRG, HRK, HSPB3, HSPB6, HSPG2, HTN1, HTR2C, IER2, IFI30, IFNA16, IFNA17, IFNA4, IFNA5, IGFBP4, IGFBP5, IL10RA, IL24, IL32, IL36R, ISG15, ITGAE, ITGB3, ITGB3BP, ITGB4, JAG1, JCHAIN, JUN, JUNB, KCNN3, KCNV2, KLF10, KLRD1, KRT16, L3MBTL1, LDHB, LMO1, LOXL1, LPGAT1, LPL, LRRC17, LSP1, LTBP2, LTBP3, LUM, LUZP2, LYZ, LZTR1, MAB21L1, MAGEA9, MAGEA9B, MAGEB1, MAP2K5, MAP3K9, MAPK14, MAPKAPK2, MAST4, MATCAP2, MCM2, MCM7, MDFI, MEF2A, MEIS2, MELTF, MGST2, MIA3, MIEF1, MLF1, MLLT11, MMP9, MPL, MPO, MRC1, MT1A, MT1B, MT1E, MT1F, MT1G, MT1H, MT1X, MT2A, MT3, MTOR, MUC5AC, MX2, MYBPC2, MYC, MYH1, MYH3, MYL11, MYL4, MYL6B, NCF4, NCSTN, NDN, NELFE, NF1, NFATC1, NFKB2, NFKBIA, NMBR, NMT1, NR1I3, NR4A1, NR4A3, NR5A2, NREP, NUP58, NUP98, OPN1LW, ORC2, OXCT1, P4HA2, PDK4, PDLIM4, PENK, PGA3, PGA4, PGA5, PHTF2, PIAS3, PIP4K2A, PITX2, PKMYT1, PLCB4, PLCE1, PLP1, PML, PMVK, PPIB, PPP1R3C, PPP2R5D, PRB4, PRDM2, PRKACB, PRKDC, PRPF19, PSMD5, PSME2, PTEN, PTPRC, PWP2, PYY, RAB3GAP1, RAB3GAP2, RAB40C, RAB5A, RAB6A, RAMP1, RARRES1, RASSF2, RBP1, RCN1, RECQL4, RELA, REPS1, RGS3, RHOB, RIPOR2, ROM1, RPA1, RPA3, RPS6KB1, RRAS2, RRP15, RUSC1, RYR3, S100A10, S100A13, S100A8, SELENBP1, SELENOP, SEMA3C, SEPTIN4, SERTAD2, SETDB1, SF1, SF3A2, SGK1, SH3GL2, SIGLEC6, SIM2, SKAP2, SLC16A3, SLC18A2, SLC20A2, SLC25A13, SLC34A1, SLC6A3, SLC6A4, SLC7A6, SLPI, SMARCD2, SMARCD3, SNRPN, SNURF, SNX29, SPIB, SPRR1A, STAC, SUCO, SUPT7L, SVIL, TAL1, TEDC1, TFRC, TGFB1, TGFB3, TLL2, TMEM106C, TNFAIP2, TNFRSF25, TNNC2, TNNT3, TNR, TNXB, TP63, TPM1, TRAF3IP3, TRIM33, TRIO, TTYH2, TUBA1A, TUBA3C, TUBA3D, TUBA3E, TXLNA, TXNIP, TYROBP, UBXN1, UCP3, USP2, VCAN, VHL, VLDLR, WASHC5, WEE1, WWP2, YKT6, ZBTB18, ZBTB33, ZFP36, ZNF101, ZNF250, ZNF318, ZNF324, ZNF410, ZNF44, ZNF91
